Paper: PMC5516853 (part 7 of 9)
Gene lists read by software from the paper's tables and supplementary files (Rummagene). Names were converted to human gene symbols, whatever the organism studied; row order is not kept.

Column: npjsba20161-s3.xls-Sheet1-Unnamed_48
Caption: The feature-selected genes that switch activity between groups at each transition are listed in **Supplementary Table S2**  Click here for additional data file
Genes (1011): AANAT ABCA1 ABCC8 ABHD16A ABLIM1 ABO ACAP1 ACHE ACKR3 ACSL5 ADAM7 ADAMTS15 ADAMTS6 ADAMTS9 ADAMTSL1 ADAMTSL2 ADGRG1 ADGRG5 ADH1C ADH4 ADH6 ADSS1 AFMID AGBL1 AGFG2 AGR2 AHDC1 AHNAK AIF1 AKT2 ALAS2 ALDH3A1 ALDOB ALPK2 AMBP ANKRD2 ANKS4B ANLN ANPEP ANXA10 ANXA13 AP1M2 APBB1IP APOA1 APOA5 AQP3 AQP5 ARFGEF2 ARHGAP27 ARHGAP30 ARHGAP4 ARHGEF12 ARHGEF16 ARHGEF39 ARHGEF5 ARL14 ARL4C ARRDC1 ASB12 ASCL1 ASPM ASS1 ATF5 ATP8B3 AURKB BAALC BACH1 BAIAP3 BBOF1 BBS1 BCL11A BCL2L1 BCL2L15 BDKRB2 BEND4 BIN1 BMP2 BNC2 BOC BPIFB1 BRF1 BSN BTK BUB1 BUB1B BUD23 C10orf53 C10orf90 C10orf95 C14orf180 C16orf89 C19orf73 C1QA C1R C1S C1orf116 C1orf94 C20orf141 C3 C4BPA C5 CA9 CABP1 CACHD1 CACNA1D CACNB1 CACNB2 CACNG1 CACNG4 CADM4 CALCR CALHM2 CALHM3 CALHM6 CAMK2B CAMK2D CAMKK1 CANX CAPN13 CASS4 CAVIN2 CBY2 CCBE1 CCDC157 CCDC159 CCDC169 CCDC24 CCDC3 CCDC80 CCDC85A CCL16 CCNB1 CCNE2 CD300A CD300LF CD5 CD59 CD7 CD72 CD74 CDC20 CDCA3 CDH1 CDH11 CDH17 CDH2 CDK14 CDK9 CDKL2 CDKN1C CDKN3 CDX2 CEACAM1 CEACAM5 CEACAM6 CEACAM7 CEBPD CELF3 CEMP1 CENPE CENPM CFAP157 CFAP251 CFB CFH CFI CHAD CHRDL2 CHRNE CILP2 CIMAP1B CLCN5 CLCNKB CLDN7 CLEC4E CLMP CLRN3 CMTM1 CNIH3 CNKSR3 CNN1 CNTN1 CNTN2 CNTROB COA1 COL25A1 COL4A1 COL4A2 COL5A1 COL5A3 COL6A3 COL9A1 CORO2B CP CPB1 CPB2 CPLX2 CPT1A CPVL CPXM2 CRACDL CREB5 CRLF2 CRYAB CRYBA2 CRYBB2 CSF1 CSPG5 CST1 CST2 CST4 CTAG2 CTLA4 CTTN CTTNBP2 CXCL12 CXCL16 CXCL5 CXCR4 CYGB CYP1B1 CYP2S1 CYP3A7 CYP4F11 CYRIA CYTIP DAAM1 DACT1 DBF4B DCAF1 DCANP1 DDA1 DDC DDX4 DEFB1 DEFB121 DENND6B DEPDC1 DEPDC1B DGKQ DHDH DHRS7C DHX8 DIP2A DISP2 DKK2 DLG4 DLGAP5 DLL1 DMPK DNAH11 DNAH2 DNAH6 DNAI2 DNAJA4 DNAJB5 DNAJC15 DNAJC22 DNASE1 DOCK10 DOCK4 DPEP2 DPP4 DPPA5 DSCC1 DST DUSP10 E2F1 EBF2 EDNRB EEIG1 EFCAB6 EFEMP1 EGFR EHF EIF2AK3 ELF3 EML3 EMP1 ENC1 ENPP1 EPB41L4B EPB42 EPCAM EPHA4 EPHA8 EPHB1 EPS8L3 ERBB3 EREG ESCO2 EVI5L EXD3 EXOC3L4 EYA1 F13A1 F2RL2 F5 FABP4 FAM107A FAM117B FAM131A FAM163A FAM170A FAM53A FANCB FAT3 FBN1 FBP2 FBXL12 FBXL18 FBXL22 FBXO41 FCER2 FCGBP FCRL4 FFAR1 FGB FGF18 FGFR4 FHIP2B FKBP1B FKBP8 FN1 FNBP1 FNDC5 FOSB FOXE1 FOXK1 FOXM1 FOXN1 FOXP2 FOXRED2 FRMD6 FRMD8 FST FYB1 FYN GALNT18 GALNT4 GARIN3 GATAD2A GC GFRA1 GFRA3 GGN GGT5 GGT7 GINS2 GJB1 GK GLDC GLP1R GLS GLYCTK GMDS GNAS GNAT1 GNLY GORASP1 GPAM GPC4 GPD1 GPHA2 GPR135 GPR143 GPR15 GPR173 GPR52 GPRC5B GPRIN1 GPX2 GRAP GRIA1 GRIA3 GRIN1 GRIN2C GRIN3A GRIP1 GRM5 GSTA1 GSTT2 GTF2A1 H2BC13 H3C11 HABP2 HACL2 HAL HAS2 HCRTR1 HELLS HEMK1 HEY2 HEYL HHIPL2 HIC2 HIF3A HIGD1B HIVEP3 HJURP HLA-DMB HLA-DQB1 HMCN2 HMGA2 HMMR HMOX1 HOPX HOXA5 HOXB13 HOXC12 HOXD10 HOXD11 HPD HS3ST3B1 HSD17B2 HSF2BP HTRA4 HYDIN IFI27 IFI30 IFIT1 IFITM1 IFITM2 IFITM3 IGF1 IGFBP5 IGFL1 IGFL2 IGL IGLON5 IGSF9B IKZF1 IKZF3 IL11 IL1RN IL6R INHBB INKA2 INPP5D INSL3 IQSEC3 ISLR ITGB4 ITGB8 IZUMO2 JARID2 JUN KANK1 KAZALD1 KCNC2 KCNE2 KCNE4 KCNG1 KCNIP3 KCNJ10 KCNJ16 KCNJ2 KCNJ6 KCNMA1 KCNS2 KEL KIAA1217 KIAA1549L KIF11 KIF1A KIF20A KIF23 KIF27 KIF5C KIFC1 KIR2DS2 KITLG KLF9 KLHL31 KLK13 KLK4 KLKB1 KNG1 KRT15 KRT4 KRTAP11-1 KRTAP3-1 KRTAP4-12 LAMA4 LCE3D LCN2 LCNL1 LCP2 LDLRAD4 LEF1 LGALS13 LGI1 LGI2 LGR4 LGR5 LHPP LHX4 LILRA2 LILRA3 LILRB3 LIN37 LMCD1 LMF1 LMO7 LONRF1 LOX LRP1 LRRN3 LSAMP LSP1 LSR LTA LTB LTC4S LTF LUM LY6E LYZ MAF MAFB MAMDC2 MAN1A2 MAN2C1 MAP2 MAP3K10 MAP4K1 MAPK11 MAPK12 MARCO MARVELD3 MBOAT2 MCM2 MCM5 MDM2 MED26 MGAM MGAT3 MIB2 MKI67 MLXIP MMAB MMP11 MMP15 MMP19 MMP7 MOB3B MOG MRC2 MS4A7 MSMB MTG2 MTHFR MTMR8 MTUS1 MUC1 MUC12 MUC5AC MUC5B MUCL3 MXD3 MYBL2 MYC MYCN MYH14 MYL9 MYLIP MYLK2 MYO10 MYO1A MYO7B MYOCD MYRFL NAB1 NACC1 NAGLU NASP NCAPH NCF2 NCF4 NCOR2 NCR1 NCR3 NDNF NDST1 NDUFS1 NEK2 NEK6 NEUROG3 NFIX NHLH1 NHS NKAIN3 NKAIN4 NKD1 NKG7 NKX2-1 NKX6-1 NLRP3 NME8 NMU NOG NOS1 NOS1AP NOX5 NPAS3 NPFFR1 NPY1R NR0B1 NR1H4 NR5A1 NR5A2 NRCAM NREP NRG1 NRG2 NRL NRROS NRXN1 NRXN2 NRXN3 NSMF NTN5 NTSR2 NUDT7 NUP62CL NUSAP1 NYX OBP2A OBSL1 OLFML3 OR1C1 OR51E2 OR7C2 OSBPL7 OSR1 OTUD1 OTUD7A OXCT2 OXR1 P3H2 P3H3 P4HA3 PABPC1L PACSIN1 PACSIN3 PAGE5 PAK5 PAX3 PBX4 PCARE PCDH1 PCDH10 PCDH7 PCDHA10 PCDHAC2 PCDHGA10 PCDHGA11 PCDHGC5 PCP4 PDE11A PDE4A PDGFC PDGFRL PDILT PDK4 PDLIM5 PDPN PEAK1 PERM1 PGLYRP1 PHIP PHLDB3 PI3 PIGG PIK3AP1 PKDREJ PKHD1L1 PKIA PLAC8 PLAT PLD1 PLEKHO1 PLG PLPBP PLPP4 PLXDC2 PLXNA4 PMEPA1 POFUT2 POU2AF3 POU3F3 PPARA PPBP PPL PPP1R12B PPP1R1A PPP1R36 PPP1R3D PRAC2 PRB4 PRDM8 PREX1 PREX2 PRKCG PRM2 PRPF31 PRRX2 PRSS27 PSG3 PSMB9 PSMD4 PTGDR2 PTGER3 PTGS2 PTPN5 PTPRK PWWP2B RAB26 RABEP2 RAC3 RAD54L2 RALGAPA1 RALGPS1 RAPGEFL1 RARRES1 RASL10B RASL11B RASSF1 RASSF4 RAVER2 RAX RBFOX3 RBP4 RCBTB1 RCCD1 RCN3 RDH10 RDH12 RDM1 RECQL4 REDIC1 RENBP RGCC RGL4 RGS12 RGS4 RGS6 RGS9BP RHBDL1 RHBDL2 RHBG RHD RHEBL1 RHOBTB2 RIBC1 RIBC2 RIMKLB RIMS1 RIOK3 RIPOR3 RMI2 RNASE3 RNASE4 RNF112 ROCK1 RORB RPL13 RS1 RTF2 RTN4RL2 RUNX2 S100A8 S100B S100P S100Z S1PR2 S1PR5 SACK1D SAMM50 SBF1 SCARA5 SCG2 SCG5 SCGB1C1 SCGB2A1 SCGB3A1 SCGB3A2 SCNN1A SCUBE3 SDC3 SDK2 SEC31B SELENOP SEMA3C SEMA4G SEMA6C SEMG1 SERPINA6 SERPINB5 SERPINB7 SERPINE1 SERPINE2 SERTAD4 SEZ6 SFMBT2 SFTPC SGCA SGPP2 SGSH SH2D1A SH3BGRL2 SHB SHBG SHISAL1 SHISAL2A SHROOM3 SIGLEC5 SIGLEC7 SIRPB1 SIX6 SLAMF9 SLC11A1 SLC12A2 SLC12A3 SLC16A2 SLC16A8 SLC17A3 SLC19A1 SLC1A6 SLC25A35 SLC27A2 SLC28A2 SLC2A12 SLC30A2 SLC30A3 SLC38A3 SLC45A1 SLC4A3 SLC4A4 SLC51B SLC5A9 SLC6A2 SLC7A2 SLN SLPI SMAD3 SMIM24 SMPDL3B SMPX SNX20 SNX22 SOX15 SOX8 SPATA31E1 SPATA31G1 SPC24 SPDEF SPEG SPIDR SPOCK1 SPPL2B SPPL2C SPRED2 SPRR1A SPSB4 SPX SRC SRL ST14 ST18 ST6GAL1 ST6GALNAC4 ST8SIA4 STAG3 STARD10 STOML1 STX11 SUGCT SULF2 SULT1A1 SULT1C2 SUSD4 SVEP1 SYNE1 SYNE2 SYNGAP1 SYNJ2 SYT1 SYT3 TAB1 TAF6L TAL1 TANC2 TAS2R3 TBX1 TBX5 TBX6 TCAP TCOF1 TCP11L2 TEC TECTB TENM1 TENM2 TEX101 TEX28 TEX29 TEX44 TFAP2C TFF1 TFF3 THBS1 THRAP3 THTPA TINAG TJP2 TJP3 TK1 TLE6 TLL2 TMC5 TMEM100 TMEM108 TMEM121B TMEM213 TMEM225 TMEM259 TMEM72 TMSB15A TNFRSF11B TNFRSF25 TNFSF8 TNRC18 TNS4 TOM1L2 TP73 TPM2 TPPP3 TPSAB1 TPSB2 TRAFD1 TRAK1 TRDMT1 TREH TREX2 TRIM11 TRIM31 TRIM50 TRIM51 TRIM7 TRIM72 TRIM9 TRIOBP TRIQK TRPC7 TRPV4 TRPV5 TSPAN7 TSPAN8 TSPY1 TSR3 TTC16 TTC9B TTLL9 TWF1 U2AF2 UBASH3B UBTF UGT2B4 ULBP3 UNC13A UPB1 UPK1B UQCC5 USP51 VASH1 VAV3 VEGFA VEPH1 VIL1 VIP VNN2 VPS35 VSIG10L VSIR VSX1 VWA3A VWA5B2 WFIKKN2 WIF1 WNT10B WNT4 WNT5B WNT6 WSCD1 XKR6 XYLB XYLT1 ZAN ZBTB46 ZNF214 ZNF471 ZNF491 ZNF503 ZNF518B ZNF688 ZNF76 ZNF827 ZNF835 ZSCAN18 ZSWIM8

Column: npjsba20161-s3.xls-Sheet1-Unnamed_50
Caption: The feature-selected genes that switch activity between groups at each transition are listed in **Supplementary Table S2**  Click here for additional data file
Genes (1087): AANAT ABAT ABCC2 ABCC8 ABCG5 ABHD16A ABLIM1 ABO ABTB1 ACAP1 ACKR3 ACRBP ACSL5 ADA2 ADAM28 ADAM7 ADAMTS15 ADAMTS6 ADAMTS9 ADAMTSL1 ADAMTSL3 ADGRF4 ADGRG1 ADH1C ADH4 ADH6 ADIRF ADRB1 ADSS1 AFMID AGFG2 AGR2 AHDC1 AHNAK2 AIF1 AKAP3 AKR1C1 AKT2 ALDH3A1 ALDH3B2 ALDH6A1 ALDOB ALPK2 AMBP ANGPTL4 ANK1 ANKRD2 ANKRD60 ANXA10 ANXA13 AP1M2 AP3B2 APBB1IP APOA1 APOA5 APOE AQP5 AQP7 ARFGEF2 ARHGAP30 ARHGAP4 ARHGEF12 ARHGEF5 ARID5B ARL14 ARL4C ARRB2 ARVCF ASB12 ASS1 ATAD2 ATP1A4 ATP2A3 ATP8A2 ATP8B3 BAALC BACH1 BAIAP3 BBOF1 BBOX1 BBS1 BCL11A BCL2L1 BCL2L10 BCL2L15 BDKRB2 BEAN1 BEND4 BIN1 BMP2 BNC2 BOK BPIFB1 BPIFB4 BRF1 BSN BST1 BST2 C10orf53 C10orf90 C10orf95 C14orf180 C16orf89 C19orf73 C1R C1S C1orf116 C1orf94 C20orf141 C3 C3orf52 C4BPA C4BPB C5 CABP1 CABYR CACHD1 CACNA1D CACNB1 CACNB2 CACNG4 CADM3 CALCR CALHM2 CALHM6 CAMK1G CAMK2B CAMK2D CAMKK1 CAPG CAPN13 CASS4 CAVIN2 CBY2 CCBE1 CCDC106 CCDC138 CCDC157 CCDC169 CCDC80 CCL16 CCN1 CCNE2 CD276 CD300A CD300LF CD5 CD59 CD7 CD84 CD9 CDH1 CDH17 CDH2 CDH7 CDK14 CDK9 CDKL2 CDX2 CDX4 CEACAM1 CEACAM5 CEACAM6 CEACAM7 CELF3 CEMP1 CENPM CEP41 CFAP157 CFAP251 CFAP43 CFB CFH CGN CHAD CHN2 CHP2 CHRM3 CHRNA3 CHRNB2 CHST11 CIB2 CIMAP1B CITED2 CLCN5 CLCNKB CLDN5 CLEC4E CLIC3 CLIP3 CLMP CLPB CMTM3 CNIH3 CNKSR3 CNN1 CNTN2 CNTNAP1 CNTNAP2 COL25A1 COL4A1 COL5A1 COL6A3 CORO2B COXFA4L3 CP CPLX2 CPT1A CPT1C CPVL CPXM2 CRACDL CREB5 CRX CRYBB1 CRYM CSPG5 CST1 CST2 CST4 CTAG2 CTHRC1 CTLA4 CTSS CTTN CTTNBP2 CUL9 CXCL12 CXCL16 CXCL2 CXCL3 CXCR4 CYGB CYP27C1 CYP2S1 CYP3A7 CYP4F11 CYRIA DAAM1 DACT1 DBF4B DCDC1 DDA1 DDC DDX4 DEFB1 DEFB121 DEPP1 DEPTOR DGKI DGKQ DHDH DHRS3 DHRS7C DISP2 DKK2 DLC1 DLEC1 DLG4 DLL1 DMPK DNAH10 DNAH2 DNAI2 DNAI3 DNAJC15 DNAJC22 DNASE1 DNPH1 DOCK10 DPEP2 DPP4 DPPA5 DUSP10 DUX1 DYNLT5 E2F1 EBF1 EBF2 EDNRB EEF1AKMT2 EFCAB6 EFEMP1 EGFR EGR4 EHF EIF2AK3 EIF4E ELANE ELF3 ELK1 EML2 EML3 EMP1 EMP2 EMX1 ENC1 ENHO ENO3 EPB41L4B EPCAM EPHB1 EPHB2 EPPK1 EPS8L3 ERBB3 EREG ESAM ESCO2 EVI5L EXD3 EXOC3L4 F2RL2 F2RL3 F3 F5 FAAP100 FABP4 FAM117B FAM131A FAM163A FAM170A FAM53A FANCB FAT3 FBN1 FBP2 FBXL12 FBXL18 FBXL22 FBXO40 FBXO41 FCER2 FCGBP FCHSD1 FCRL4 FFAR1 FGA FGB FGF1 FGF18 FGFR2 FGG FHIP2B FKBP8 FLRT2 FMO5 FN1 FNDC5 FOSB FOXA2 FOXE1 FOXK1 FOXN1 FOXP2 FRMD1 FRMD6 FST FYB1 FYN GALNT18 GALNT4 GARIN3 GARIN5B GASK1B GC GFRA1 GFRA2 GFRA3 GFRA4 GGN GGT5 GGT7 GINS2 GJB1 GK GLDC GLP1R GLS GLYAT GLYCTK GMDS GNAS GNAT1 GORASP1 GPAM GPC4 GPD1 GPHA2 GPR135 GPR143 GPR15 GPR173 GPRC5B GPRIN1 GPX2 GRAP GRB10 GRIA3 GRIK3 GRIN1 GRIP1 GRM5 GRTP1 GSN GSTT2 GTF2A1 GULP1 GXYLT2 GYG2 H1-7 H2AX H2BC13 HABP2 HACL2 HAL HAP1 HAS1 HAS2 HCRTR1 HCRTR2 HDAC5 HELLS HES1 HES2 HEY2 HEYL HHIP HHIPL2 HIC2 HIF3A HIGD1B HJURP HLA-DPA1 HLA-DQB1 HMCN2 HMGA2 HMOX1 HOPX HOXA5 HOXB13 HOXD10 HOXD11 HPD HS3ST3B1 HSD17B2 HTR3C HTRA3 HTRA4 HYDIN ICAM2 ICOSLG ID2 ID4 IFI27 IFI30 IFIT1 IFITM1 IFITM2 IFITM3 IGF1 IGFBP1 IGFBP5 IGFBP6 IGFL1 IGFL2 IGLON5 IKZF3 IL1RN IL32 IL6R INHBB INKA2 INPP5D INSM1 ISG20 ISLR ITGA2 ITGA2B ITGB4 ITGB6 ITGB8 ITIH6 JADE2 JARID2 JUN KALRN KANK1 KAZALD1 KCNC3 KCNE2 KCNE4 KCNG1 KCNIP3 KCNIP4 KCNJ15 KCNJ16 KCNJ2 KCNJ6 KCNK7 KCNMA1 KCNN4 KCNS2 KCTD11 KDF1 KDM6B KIAA1549L KIF1C KIF27 KIF5C KIF6 KLF9 KLK10 KLK4 KLKB1 KNG1 KRT15 KRT4 KRT6A KRTAP3-1 KRTAP4-12 L1CAM LAMA3 LAMC2 LCE3D LCN2 LCNL1 LDLRAD4 LEFTY2 LGALS2 LGI1 LGI2 LGR5 LHPP LHX4 LILRA2 LILRA3 LILRB1 LILRB3 LIMK1 LMF1 LMO7 LONRF1 LOX LPAR5 LRP1 LRRC4 LRRC69 LRRC8C LRRN3 LSAMP LSP1 LSR LTA LTB LTF LUM LY6E LYZ MAF MAFB MAMDC2 MAN1A2 MAN2C1 MAOA MAP3K10 MAP4K1 MAPK11 MAPK12 MARCO MARVELD3 MBOAT2 MCF2L MCM2 MCM5 MDM2 MED26 MEX3B MGAM MGAT3 MIB2 MICAL2 MITF MLXIP MMAB MME MMP1 MMP15 MMP19 MMP7 MMP9 MN1 MOB3B MPRIP MRC2 MS4A7 MSI1 MSMB MSS51 MT1F MT1G MT1H MT1HL1 MT1X MTG2 MTHFR MTMR8 MTNR1B MTUS1 MTUS2 MUC1 MUC5AC MUC5B MUCL3 MUSK MVK MYBL2 MYCN MYH11 MYH14 MYL7 MYLIP MYLK MYLK2 MYO7B MYOCD MYOZ3 MYRFL NAB1 NACC1 NAGLU NAV2 NCAPH NCDN NCF2 NCF4 NCOR2 NCR3 NDNF NDUFS1 NEK6 NELL1 NEUROG2 NEUROG3 NFATC1 NFIX NHS NIBAN1 NKAIN3 NKAIN4 NKD1 NKG7 NKX2-1 NLGN2 NODAL NOG NOS1AP NPFF NPFFR1 NPHS1 NPTX1 NPY1R NR0B1 NR1H4 NR3C2 NR5A1 NR5A2 NRCAM NREP NRG1 NRG2 NRL NRROS NRXN1 NRXN2 NRXN3 NSMF NUP62CL OBP2A OBSL1 OGDHL OR1C1 OR51E2 OR7C2 ORM1 OSBP2 OSBPL7 OSR1 OTUD1 OTUD7A P2RY2 P3H3 P4HA3 PABPC1L PACSIN1 PAGE5 PAK5 PAX3 PBX4 PCARE PCDH1 PCDH10 PCDH12 PCDHA10 PCDHA3 PCDHGA11 PCDHGA3 PCDHGC5 PCP4 PDE11A PDE4A PDGFB PDGFC PDGFD PDILT PDK4 PDLIM4 PDLIM5 PDLIM7 PDPN PEAK1 PEG10 PERM1 PGLYRP1 PGM2L1 PHIP PHLDB3 PI3 PID1 PIGG PIK3AP1 PKD1L2 PKDREJ PLA2G5 PLAAT4 PLAT PLD4 PLEK2 PLEKHO1 PLG PLPBP PLPP4 PLSCR2 PLXDC2 PLXNA4 PMEPA1 PNMA8B PODN POFUT2 POSTN POU3F3 PPARA PPARGC1B PPBP PPM1N PPP1R13L PPP1R14C PPP1R36 PPP1R3D PRAC2 PRB4 PRDM1 PRDM8 PRM2 PRPF31 PRRT1 PRRX2 PSG1 PSG3 PSMB9 PTGDR2 PTGER2 PTGER3 PTGS1 PTGS2 PTN PTPN5 PTPRK PWWP2B RAB26 RABEP2 RAC3 RAD54L2 RALGAPA1 RALGPS1 RAPGEFL1 RARRES1 RASGRP1 RASGRP3 RASL11B RASSF1 RAVER2 RBBP6 RBFOX3 RBP4 RCBTB1 RDM1 RECQL4 REDIC1 RENBP RET REXO1 RFTN1 RGCC RGL4 RGS3 RGS4 RGS6 RGS9BP RHBDD1 RHBDL1 RHBDL2 RHBG RHCG RHD RHEBL1 RHOBTB2 RHOD RIBC1 RIMBP2 RIMKLB RIMS1 RIOK3 RIPOR3 RMI2 RNASE3 RNASE4 RNASE6 RNF112 ROBO3 RORB RPL13 RS1 RTBDN RTF2 RTN4RL2 RUNX2 S100A7 S100A8 S100B S100P S100Z S1PR2 S1PR5 SAMM50 SARDH SBF1 SCARA5 SCG2 SCG5 SCGB1C1 SCGB2A1 SCGB3A1 SCN4B SCUBE3 SDC3 SDK2 SEC31B SELENBP1 SELENOP SEMA3C SEMA6C SEMA7A SEMG1 SERPINA3 SERPINA6 SERPINB5 SERPINB7 SERPINE1 SERPINE2 SERTAD4 SEZ6 SFMBT2 SFXN5 SGCA SGPP2 SGSH SH2D2A SHB SHBG SHISAL1 SHISAL2A SHROOM3 SIGLEC7 SIGLEC9 SIRPG SIX6 SLAMF9 SLC11A1 SLC12A2 SLC12A3 SLC16A7 SLC19A1 SLC22A8 SLC25A35 SLC27A2 SLC28A2 SLC2A12 SLC2A3 SLC30A2 SLC30A3 SLC38A3 SLC45A1 SLC4A3 SLC4A4 SLC52A3 SLC5A12 SLC5A9 SLC6A15 SLC6A2 SLC7A2 SLC9A3 SLN SLPI SMAD3 SMG6 SMIM24 SMPD3 SNORC SNX20 SNX22 SORBS2 SOX15 SOX8 SP5 SPATA31E1 SPDEF SPEG SPIDR SPOCK1 SPOCK3 SPPL2B SPPL2C SPRED2 SPRR1A SPSB4 SPTBN4 SPX SRC SRL SSMEM1 ST14 ST3GAL6 ST6GAL1 ST6GALNAC4 ST8SIA3 ST8SIA4 STAB2 STARD10 STARD13 STC1 STOML1 STX1B SUGCT SULT1A1 SULT1C2 SUSD4 SVEP1 SYCE1 SYDE1 SYK SYNE2 SYNE3 SYNJ2 SYT1 SYT3 TAB1 TAGLN TAL1 TANC2 TAPBPL TBX1 TBX6 TCOF1 TCP11L2 TENM1 TENM2 TENT5A TEX28 TEX29 TEX44 TFAP2C TFF1 TFF3 THAP11 THBS1 THRAP3 THTPA TINAG TJP2 TJP3 TK1 TLCD3B TLL2 TM4SF5 TMC5 TMEM121B TMEM213 TMEM225 TMEM25 TMEM259 TMEM72 TMSB15A TMT1A TNC TNFAIP2 TNFAIP6 TNFRSF11B TNNT1 TNRC18 TNS4 TOP3B TP53AIP1 TP73 TPM1 TPM2 TPSAB1 TRADD TRAFD1 TRAK1 TRDMT1 TREH TREX2 TRIM11 TRIM31 TRIM50 TRIM7 TRIM72 TRIM9 TRIOBP TRIQK TRPM6 TRPV4 TRPV5 TSPAN7 TSPAN8 TSR3 TSSK6 TTC16 TTLL9 TWF1 UBASH3B UBTF UCP2 UGT2B4 ULBP3 UNC13D UPB1 UPK1B UQCC5 USP51 VASH1 VASN VEGFA VIL1 VIP VIPR2 VPS35 VSIG10L VSIR VSX1 VTCN1 VWA1 VWA3A VWA5B2 WDR38 WFIKKN2 WNT10B WNT4 WNT5A WNT5B WNT6 WNT7A WSCD1 XKR6 XYLT1 ZBTB17 ZCWPW1 ZNF185 ZNF316 ZNF471 ZNF518B ZNF688 ZNF76 ZNF827 ZNF835 ZSWIM8

Column: npjsba20161-s3.xls-Sheet1-Unnamed_52
Caption: The feature-selected genes that switch activity between groups at each transition are listed in **Supplementary Table S2**  Click here for additional data file
Genes (1196): AANAT ABAT ABCC2 ABCC6 ABLIM1 ABLIM3 ABO ACAP1 ACHE ACKR1 ACKR3 ACOX2 ACRBP ACSL5 ACSM3 ADA2 ADAM11 ADAM19 ADAM22 ADAM28 ADAM7 ADAMTS15 ADAMTS6 ADAMTS9 ADAMTSL3 ADGRF4 ADGRF5 ADGRG1 ADGRG5 ADH1C ADH6 ADIRF ADSS1 AFAP1L2 AFMID AGR2 AHDC1 AKAP3 AKR1C1 AKT2 ALDH3A1 ALDH3B2 ALDH6A1 ALDOB ALOX15 ALPK2 AMBP ANG ANK1 ANK3 ANKRD2 ANKRD9 ANKS4B ANLN ANPEP ANXA13 APOA1 APOA5 APOE APOH APOM AQP3 AQP5 AQP7 ARFGEF2 ARHGAP18 ARHGAP22 ARHGAP27 ARHGAP30 ARHGAP4 ARHGEF39 ARHGEF5 ARL14 ARL4C ARRB1 ARRB2 ARRDC1 ARVCF ARX ASPM ASS1 ATAD2 ATF5 ATP1A4 ATP8A2 ATP8B3 AURKB AXIN2 BAALC BAIAP2L2 BAIAP3 BBOX1 BBS1 BCL11A BCL2A1 BCL2L1 BCL2L10 BDKRB2 BEAN1 BEND4 BEND5 BIN1 BMP1 BMP2 BNC2 BOC BOK BPIFB1 BPIFB4 BRF1 BSN BST1 BST2 BUB1 BUB1B C10orf53 C10orf90 C10orf95 C11orf86 C16orf89 C1R C1S C1orf116 C20orf141 C21orf58 C3 C3orf52 C4BPA C5 C5orf46 C9orf152 CA9 CABYR CACHD1 CACNA1B CACNA1D CACNA1G CACNA1H CACNB2 CACNG1 CACNG4 CADM4 CALCR CALHM2 CALHM3 CALHM6 CAMK1G CAMK2B CAMK2D CAMKK1 CAMTA1 CAPN13 CASQ2 CAVIN2 CBARP CCBE1 CCDC13 CCDC157 CCDC159 CCDC3 CCDC80 CCL16 CCL22 CCL26 CCN1 CCNB1 CCNE2 CD300A CD300LF CD5 CD59 CD7 CD84 CD9 CDC20 CDCA3 CDH1 CDH11 CDH12 CDH17 CDH2 CDH7 CDHR5 CDK14 CDK9 CDKN3 CDX2 CDX4 CEACAM1 CEACAM5 CEACAM6 CEBPD CELF3 CEMP1 CENPE CENPM CFAP157 CFAP251 CFAP43 CFAP96 CFB CFD CFH CFI CGN CHAD CHRDL2 CHRM3 CHRNA3 CHRNB2 CHRNE CHST11 CIB2 CILP2 CIMAP1B CITED2 CLCA1 CLCN5 CLCNKB CLDN2 CLDN5 CLDN7 CLEC4E CLIP3 CLMB CLMP CLPB CMTM1 CMTM3 CNIH3 CNKSR3 CNTN1 CNTN2 CNTNAP1 CNTNAP2 COG1 COL15A1 COL22A1 COL4A1 COL4A2 COL5A1 COL5A3 COL6A3 COL9A1 CORO2B CP CPB2 CPLX2 CPT1A CPT1C CPVL CPXM2 CRACDL CRB1 CREB5 CRISPLD2 CRLF2 CRX CRYAB CRYBA2 CRYM CSF1 CSPG5 CST1 CST2 CST4 CTAG2 CTLA4 CTSS CTTN CUL9 CXCL12 CXCL16 CXCL2 CXCL3 CXCL5 CXCR4 CYP1B1 CYP2S1 CYP3A5 CYP3A7 CYP4F11 CYP4F2 CYP4F3 CYRIA CYTIP DAB1 DACT1 DCAF1 DCANP1 DCDC2 DDA1 DDC DDX49 DEFB1 DEFB121 DENND6B DEPDC1 DEPDC1B DEPP1 DEPTOR DGKI DGKQ DHDH DHRS2 DISP2 DKK2 DKK3 DLC1 DLEC1 DLG4 DLGAP5 DNAH10 DNAH11 DNAH2 DNAH6 DNAI2 DNAJB5 DNAJC15 DNAJC22 DNASE1 DOCK10 DOCK2 DOCK4 DPEP2 DPPA5 DPT DRC5 DRD4 DSCC1 DSE DUSP10 DUSP6 DUX1 E2F1 EBF1 EDNRB EEF1AKMT2 EFCAB6 EFEMP1 EGFR EGR2 EGR4 EHF EIF2AK3 ELF3 ELK1 EML3 EMP1 EMP2 EMX1 ENC1 ENHO ENO3 ENPP1 EPB41L2 EPCAM EPHA4 EPHA8 EPHB1 EPHB2 EPN3 EPPK1 EPS8L3 ERBB3 EREG ESCO2 EVA1C EXOC3L4 EYA1 EZHIP F2RL2 F2RL3 F3 F5 FA2H FAAP100 FAM131A FAM170A FANCB FAT3 FBN1 FBXL12 FBXL18 FBXL22 FBXO32 FBXO40 FCAR FCER2 FCGBP FCHSD1 FGA FGB FGF1 FGFR2 FGFR4 FGG FGL1 FILIP1 FKBP1B FLRT2 FMN2 FN1 FNDC4 FOS FOSB FOXE1 FOXM1 FOXP2 FRMD1 FRMD6 FRMD8 FST FSTL1 FUT6 FXYD2 FYB1 FYN GABRA5 GAL GALNT18 GALNT4 GASK1B GATAD2A GC GCAT GFRA4 GGN GGT5 GGT7 GINS2 GJB1 GK GLDC GLP1R GLS GLTPD2 GLYCTK GMDS GNAS GNG4 GOLT1A GPAM GPC4 GPC6 GPD1 GPR15 GPR52 GPR87 GPRC5B GPRIN1 GPX2 GRAP GRB10 GRIA3 GRIK3 GRIN1 GRIN2C GRIN3A GRIP1 GRM5 GRTP1 GSTA1 GSTM4 GSTT2 GTPBP1 GULP1 GXYLT2 H1-7 H2AX H3C11 HABP2 HACL2 HAS2 HBEGF HCRTR2 HDAC5 HELLS HEMK1 HES1 HES2 HEY2 HGF HHIP HHIPL2 HIGD1B HIPK2 HIVEP3 HJURP HLA-DPA1 HLA-DQB1 HMCN2 HMGA2 HMMR HMOX1 HOPX HOXA3 HOXA5 HOXB13 HOXC12 HOXD10 HPD HPSE2 HRH3 HS3ST3B1 HSD17B14 HSF2BP ID2 ID4 IDUA IFI27 IFI30 IFIT1 IFITM1 IFITM2 IFITM3 IGF1 IGFBP1 IGFBP5 IGFBP7 IGFL1 IGFL2 IGL IGLON5 IGSF9B IKZF3 IL11 IL1RN IL32 IL36B INHBA INHBB INKA2 INPP5D INSC INSL3 INSM1 IQGAP2 ISG20 ITGA11 ITGA2 ITGA2B ITGB4 ITGB6 ITIH6 IZUMO2 JADE2 JARID2 KALRN KANK1 KANK4 KAZALD1 KCNC2 KCNE2 KCNE3 KCNE4 KCNG1 KCNIP3 KCNIP4 KCNJ16 KCNJ2 KCNJ5 KCNJ6 KCNK7 KCNMA1 KCNN4 KCNS2 KDF1 KDM6B KEL KHDC3L KHDRBS3 KIAA1217 KIAA1549L KIF11 KIF1C KIF20A KIF23 KIF27 KIF6 KIFC1 KIR2DS2 KITLG KLF9 KLK10 KLK13 KLK4 KLKB1 KNG1 KRT15 KRT4 KRTAP11-1 KRTAP3-1 KRTAP4-12 LAMA3 LAMC2 LCE3D LCN2 LCNL1 LCP2 LDLRAD4 LGI2 LGR4 LGR5 LHPP LILRA2 LILRA3 LILRB1 LILRB3 LIN37 LMCD1 LMF1 LMO7 LONRF1 LOX LOXL2 LPAR5 LPCAT2 LRP1 LRRC8C LRRN3 LSAMP LSP1 LSR LTA LTB LTBP2 LTBP4 LTC4S LUM LY6E LYZ MAF MAFB MAMDC2 MAN1A2 MAN2C1 MAP2 MAP3K10 MAPK12 MARCO MARVELD3 MBOAT2 MCF2L MCM2 MCM5 MDM2 MED26 MEIOC MEX3B MFAP4 MGAM MGAT3 MIA2 MICAL2 MITF MKI67 MLXIP MMAB MME MMP1 MMP10 MMP11 MMP15 MMP19 MMP2 MMP7 MMP9 MN1 MOB3B MOG MPRIP MRC2 MROH2A MSI1 MSMB MT1F MT1G MT1H MT1HL1 MT1X MTG2 MTHFR MTSS1 MTUS1 MTUS2 MUC1 MUC13 MUC5AC MUC5B MUCL3 MVK MXD3 MYBL2 MYCN MYH11 MYH14 MYLIP MYLK MYLK2 MYO10 MYO7B MYOCD MYOZ3 MYRFL NAB1 NAGLU NASP NCAPH NCDN NCF2 NCF4 NCOR2 NCR3 NDNF NDUFS1 NEB NEK2 NEK6 NEUROG2 NFATC1 NFIX NGF NIBAN1 NKAIN3 NKAIN4 NKG7 NKX2-1 NKX6-1 NLGN2 NMU NODAL NOS1 NOS1AP NOX4 NOX5 NPAS3 NPFF NPFFR1 NPTX1 NPY1R NR0B1 NR1H4 NR3C2 NR4A2 NR5A1 NR5A2 NR6A1 NRCAM NREP NRG1 NRG2 NRL NRROS NRXN1 NRXN2 NTN5 NTS NTSR2 NUP62CL NUSAP1 NYX OBP2A ODAPH OLFML2A OR51E2 OR7C2 ORM1 OSBP2 OSBPL7 OSR1 OXCT2 OXR1 P3H2 PABPC1L PACSIN1 PACSIN3 PAK5 PARD3B PBX4 PCARE PCDH1 PCDH12 PCDH7 PCDHA10 PCDHA3 PCDHAC2 PCDHB13 PCDHGA10 PCDHGA3 PCDHGC5 PCP4 PDE11A PDE4A PDGFC PDGFRL PDILT PDK4 PDLIM4 PDLIM5 PEAK1 PEG10 PERM1 PGLYRP1 PGM2L1 PHIP PHLDB3 PI3 PID1 PIK3AP1 PIK3CD PKD1L2 PKDCC PKHD1 PKHD1L1 PKIA PLAAT4 PLAT PLCXD2 PLD1 PLEKHO1 PLG PLIN5 PLXDC2 PLXNA4 PMEPA1 PODN PODXL POSTN POU2AF3 POU3F3 PPARGC1B PPBP PPFIBP2 PPL PPM1J PPM1L PPM1N PPP1R12B PPP1R14A PPP1R3D PRAC2 PRDM8 PRELP PRKCG PRM2 PRR30 PRRT1 PRRX2 PRSS27 PSG3 PSMB8 PSMB9 PSMD4 PTGDR2 PTGER2 PTGER3 PTGS1 PTGS2 PTN PTPN5 PTPRK PTPRN2 PWWP2B R3HDML RAB26 RAB37 RABEP2 RAD54L2 RALGAPA1 RALGPS1 RAPGEFL1 RARRES1 RARRES2 RASGRF2 RASGRP1 RASL11B RASSF1 RASSF4 RAVER2 RBBP6 RBFOX3 RBP4 RCBTB1 RCN3 RDH10 RDM1 RECQL4 RET REXO1 RGCC RGR RGS12 RGS6 RGS9BP RHBDD1 RHBDL1 RHBDL2 RHCG RHEBL1 RHOB RHOBTB2 RIMKLB RIMS1 RIOK3 RNASE3 RNASE4 RNASE6 RNF43 RNF8 ROBO3 ROCK1 ROR2 RORB RPL13 RS1 RTF2 RTN4RL2 RUNX2 S100A2 S100A7 S100A8 S100P S1PR2 S1PR5 SACK1D SALL4 SAMM50 SBF1 SCARA5 SCG2 SCG5 SCGB1C1 SCGB2A1 SCGB3A1 SCGB3A2 SCIMP SCNN1A SCUBE3 SDC3 SEC14L2 SEC31B SELENBP1 SELENOP SEMA3C SEMA6C SERPINA6 SERPINB7 SERPINE1 SERPINE2 SERTAD4 SEZ6 SFMBT2 SFTPC SGCA SGPP2 SGSH SH2D1A SH2D2A SHBG SHISAL1 SHISAL2A SHROOM3 SIDT1 SIGLEC5 SIGLEC7 SIPA1L3 SIRPB1 SIRPG SIX6 SLA SLAMF9 SLC12A2 SLC12A3 SLC16A2 SLC16A7 SLC19A1 SLC23A1 SLC25A35 SLC27A2 SLC2A12 SLC38A3 SLC45A1 SLC46A1 SLC4A3 SLC4A4 SLC51B SLC52A3 SLC5A11 SLC5A9 SLC6A15 SLC6A2 SLC6A6 SLC7A2 SLN SLPI SMAD3 SMARCD3 SMG6 SMIM24 SMPDL3B SMPX SNAI2 SNAP25 SNX20 SORBS2 SOX2 SOX8 SP5 SPATA31G1 SPC24 SPDEF SPEG SPIDR SPOCK1 SPOCK3 SPPL2B SPRED2 SPRR1A SPSB4 SPTBN4 SPX SRC ST14 ST3GAL6 ST6GAL1 ST6GALNAC1 ST6GALNAC4 ST8SIA3 ST8SIA4 STAG3 STARD10 STARD13 STC1 STC2 STK32B STOML1 STX1B SULF2 SULT1A1 SULT1C2 SUSD4 SVEP1 SYCE1 SYNE1 SYNE2 SYNGAP1 SYNJ2 SYNPO2 SYT1 SYT3 TAB1 TACSTD2 TAF6L TAGLN TAL1 TANC2 TAPBPL TAS2R3 TBC1D16 TBX6 TBXAS1 TCF15 TCN1 TCOF1 TEC TECTB TENT5A TEX101 TEX28 TEX44 TFAP2C TFF1 TFF3 TGFB1I1 THBS1 THTPA TIMP2 TIMP3 TINAG TJP3 TK1 TKTL1 TLCD3B TLE6 TLL2 TM4SF20 TM4SF4 TM4SF5 TMC5 TMEM100 TMEM121B TMEM213 TMEM225 TMEM229B TMEM259 TMEM37 TMEM72 TMSB15A TMT1A TNC TNFAIP2 TNFAIP6 TNFRSF11B TNFRSF25 TNK2 TOM1L2 TP53AIP1 TP73 TPM1 TPM2 TPSAB1 TPSB2 TRADD TRAFD1 TRAK1 TRDMT1 TREH TREM1 TREX2 TRIM11 TRIM2 TRIM3 TRIM31 TRIM50 TRIM51 TRIM7 TRIM72 TRIM9 TRIML2 TRIOBP TRPC7 TRPM6 TRPV4 TSPAN2 TSPAN7 TSPAN8 TSPY1 TSR3 TSSK6 TTC16 TTC9B TTLL9 UBASH3B UBR3 UBTF UCP2 UGT2B4 ULBP2 ULBP3 UNC13A UPK1B USP51 VASH1 VASN VEGFA VEPH1 VIL1 VIP VIPR2 VNN2 VPS35 VSIG10L VSIR VSX1 VTCN1 VTN VWA1 VWA3A WDR38 WFIKKN2 WIF1 WNT10B WNT4 WNT5A WNT6 WNT7A WSCD1 XYLT1 ZBED2 ZBTB17 ZBTB46 ZDHHC18 ZNF185 ZNF214 ZNF316 ZNF471 ZNF491 ZNF653 ZNF76 ZNF827 ZNF835 ZNF853 ZSCAN18 ZSWIM8 ZZEF1

Column: npjsba20161-s3.xls-Sheet1-Unnamed_54
Caption: The feature-selected genes that switch activity between groups at each transition are listed in **Supplementary Table S2**  Click here for additional data file
Genes (918): ABAT ABCA1 ABCC2 ABCC8 ABCG5 ABO ABTB1 ACHE ACRBP ACSL5 ADA2 ADAM28 ADAM7 ADAMTS9 ADAMTSL1 ADAMTSL2 ADAMTSL3 ADGRF4 ADGRG1 ADGRG5 ADH4 ADH6 ADIRF ADRB1 ADSS1 AGBL1 AGR2 AHNAK AHNAK2 AKAP3 AKR1C1 ALAS2 ALDH3B2 ALDH6A1 ANGPTL4 ANK1 ANKRD2 ANKRD60 ANKS4B ANLN ANPEP ANXA10 AP1M2 AP3B2 APBB1IP APOA5 APOE AQP3 AQP7 ARHGAP27 ARHGAP30 ARHGAP4 ARHGEF12 ARHGEF16 ARHGEF39 ARID5B ARRB2 ARRDC1 ARVCF ASCL1 ASPM ATAD2 ATF5 ATP1A4 ATP2A3 ATP8A2 AURKB BAALC BACH1 BBOX1 BBS1 BCL11A BCL2L10 BCL2L15 BEAN1 BOC BOK BPIFB4 BRF1 BSN BST1 BST2 BTK BUB1 BUB1B BUD23 C10orf53 C1QA C1orf116 C1orf94 C20orf141 C3orf52 C4BPB CA9 CABYR CACHD1 CACNB1 CACNB2 CACNG1 CADM3 CADM4 CALHM3 CALHM6 CAMK1G CAMK2B CAMKK1 CANX CAPG CAPN13 CAVIN2 CCDC106 CCDC138 CCDC157 CCDC159 CCDC169 CCDC24 CCDC3 CCDC80 CCDC85A CCL16 CCN1 CCNB1 CD276 CD300A CD5 CD72 CD74 CD84 CD9 CDC20 CDCA3 CDH11 CDH7 CDK9 CDKN1C CDKN3 CDX4 CEACAM5 CEBPD CELF3 CEMP1 CENPE CENPM CEP41 CFAP157 CFAP43 CFI CGN CHN2 CHP2 CHRDL2 CHRM3 CHRNA3 CHRNB2 CHRNE CHST11 CIB2 CILP2 CITED2 CLCNKB CLDN5 CLDN7 CLIC3 CLIP3 CLPB CLRN3 CMTM1 CMTM3 CNTN1 CNTN2 CNTNAP1 CNTNAP2 CNTROB COA1 COL25A1 COL4A2 COL5A3 COL9A1 COXFA4L3 CPB1 CPB2 CPT1C CPXM2 CREB5 CRLF2 CRX CRYAB CRYBA2 CRYBB1 CRYBB2 CRYM CSF1 CTAG2 CTHRC1 CTSS CTTNBP2 CUL9 CXCL16 CXCL2 CXCL3 CXCL5 CYP1B1 CYP27C1 CYRIA CYTIP DBF4B DCAF1 DCANP1 DCDC1 DDX4 DENND6B DEPDC1 DEPDC1B DEPP1 DEPTOR DGKI DHRS3 DHRS7C DHX8 DIP2A DLC1 DLEC1 DLGAP5 DMPK DNAH10 DNAH11 DNAH2 DNAH6 DNAI3 DNAJA4 DNAJB5 DNPH1 DOCK10 DOCK4 DPEP2 DSCC1 DST DUX1 DYNLT5 E2F1 EBF1 EDNRB EEF1AKMT2 EEIG1 EFCAB6 EFEMP1 EGFR EGR4 EHF EIF4E ELANE ELF3 ELK1 EML2 EML3 EMP1 EMP2 EMX1 ENHO ENO3 ENPP1 EPB41L4B EPB42 EPHA4 EPHA8 EPHB2 EPPK1 ESAM ESCO2 EXD3 EXOC3L4 EYA1 F13A1 F2RL3 F3 FAAP100 FABP4 FAM107A FAM163A FAM170A FAM53A FANCB FBXL18 FBXO40 FCHSD1 FFAR1 FGA FGB FGF1 FGF18 FGFR2 FGFR4 FGG FHIP2B FKBP1B FLRT2 FMO5 FNBP1 FOXA2 FOXM1 FOXRED2 FRMD1 FRMD6 FRMD8 FST FYB1 FYN GARIN3 GARIN5B GASK1B GATAD2A GC GFRA1 GFRA2 GFRA4 GGT5 GGT7 GLP1R GLS GLYAT GNAS GNLY GORASP1 GPC4 GPD1 GPR52 GPRIN1 GPX2 GRB10 GRIA1 GRIA3 GRIK3 GRIN2C GRIN3A GRTP1 GSN GSTA1 GULP1 GXYLT2 GYG2 H1-7 H2AX H2BC13 H3C11 HAP1 HAS1 HAS2 HCRTR2 HDAC5 HELLS HEMK1 HES1 HES2 HHIP HIF3A HIGD1B HIVEP3 HJURP HLA-DMB HLA-DPA1 HLA-DQB1 HMCN2 HMGA2 HMMR HMOX1 HOXB13 HOXC12 HSD17B2 HSF2BP HTR3C HTRA3 HYDIN ICAM2 ICOSLG ID2 ID4 IFIT1 IGF1 IGFBP1 IGFBP5 IGFBP6 IGL IGSF9B IKZF1 IL11 IL1RN IL32 INPP5D INSL3 INSM1 IQSEC3 ISG20 ISLR ITGA2 ITGA2B ITGB4 ITGB6 ITGB8 ITIH6 IZUMO2 JADE2 JUN KALRN KANK1 KCNC2 KCNC3 KCNE4 KCNG1 KCNIP3 KCNIP4 KCNJ10 KCNJ15 KCNJ2 KCNK7 KCNN4 KCNS2 KCTD11 KDF1 KDM6B KEL KIAA1217 KIAA1549L KIF11 KIF1A KIF1C KIF20A KIF23 KIF6 KIFC1 KIR2DS2 KITLG KLF9 KLHL31 KLK10 KLK13 KLK4 KLKB1 KRT4 KRT6A KRTAP11-1 KRTAP3-1 L1CAM LAMA3 LAMA4 LAMC2 LCP2 LEF1 LEFTY2 LGALS13 LGALS2 LGR4 LGR5 LILRA3 LILRB1 LIMK1 LIN37 LMCD1 LMF1 LPAR5 LRP1 LRRC4 LRRC69 LRRC8C LSAMP LSP1 LTC4S LUM MAF MAN1A2 MAN2C1 MAOA MAP2 MAP3K10 MAPK11 MCF2L MCM2 MDM2 MED26 MEX3B MGAT3 MICAL2 MITF MKI67 MLXIP MMAB MME MMP1 MMP11 MMP15 MMP19 MMP9 MN1 MOB3B MOG MPRIP MS4A7 MSI1 MSS51 MT1F MT1G MT1H MT1HL1 MT1X MTMR8 MTNR1B MTUS2 MUC12 MUSK MVK MXD3 MYBL2 MYC MYH11 MYH14 MYL7 MYL9 MYLK MYO10 MYO1A MYO7B MYOCD MYOZ3 MYRFL NAB1 NACC1 NASP NAV2 NCAPH NCDN NCOR2 NCR1 NCR3 NDST1 NDUFS1 NEK2 NELL1 NEUROG2 NEUROG3 NFATC1 NFIX NHLH1 NIBAN1 NKAIN3 NKAIN4 NKD1 NKG7 NKX2-1 NKX6-1 NLGN2 NLRP3 NME8 NMU NODAL NOS1 NOS1AP NOX5 NPAS3 NPFF NPFFR1 NPHS1 NPTX1 NR0B1 NR1H4 NR3C2 NR5A1 NREP NRXN1 NRXN3 NSMF NTN5 NTSR2 NUDT7 NUP62CL NUSAP1 NYX OGDHL OLFML3 OR1C1 OR51E2 OR7C2 ORM1 OSBP2 OSBPL7 OXCT2 OXR1 P2RY2 P3H2 P4HA3 PACSIN3 PCARE PCDH1 PCDH10 PCDH12 PCDH7 PCDHA10 PCDHA3 PCDHAC2 PCDHGA10 PCDHGA3 PCDHGC5 PCP4 PDE4A PDGFB PDGFD PDGFRL PDILT PDK4 PDLIM4 PDLIM7 PEAK1 PEG10 PERM1 PGLYRP1 PGM2L1 PID1 PIK3AP1 PKD1L2 PKHD1L1 PKIA PLA2G5 PLAAT4 PLAC8 PLD1 PLD4 PLEK2 PLG PLPBP PLPP4 PLSCR2 PLXNA4 PMEPA1 PNMA8B PODN POFUT2 POSTN POU2AF3 POU3F3 PPARA PPARGC1B PPL PPM1N PPP1R12B PPP1R13L PPP1R14C PPP1R1A PPP1R3D PRAC2 PRDM1 PRDM8 PREX1 PREX2 PRKCG PRM2 PRRT1 PRRX2 PRSS27 PSG1 PSMD4 PTGER2 PTGER3 PTGS1 PTN PTPN5 PWWP2B RAB26 RAC3 RAD54L2 RALGAPA1 RAPGEFL1 RASGRP1 RASGRP3 RASL10B RASSF4 RAX RBBP6 RCBTB1 RCCD1 RCN3 RDH10 RDH12 RDM1 RECQL4 RET REXO1 RFTN1 RGCC RGL4 RGS12 RGS3 RGS6 RGS9BP RHBDD1 RHBDL2 RHBG RHCG RHD RHEBL1 RHOD RIBC1 RIBC2 RIMBP2 RIMS1 RMI2 RNASE3 RNASE6 ROBO3 ROCK1 RS1 RTBDN S100A7 S100A8 S1PR5 SACK1D SARDH SBF1 SCARA5 SCGB1C1 SCGB3A1 SCGB3A2 SCN4B SCNN1A SCUBE3 SDC3 SDK2 SEC31B SELENBP1 SEMA4G SEMA7A SERPINA3 SERPINB5 SEZ6 SFMBT2 SFTPC SFXN5 SGCA SGPP2 SH2D1A SH2D2A SH3BGRL2 SHB SIGLEC5 SIGLEC7 SIGLEC9 SIRPB1 SIRPG SIX6 SLC16A2 SLC16A7 SLC16A8 SLC17A3 SLC19A1 SLC1A6 SLC22A8 SLC28A2 SLC2A3 SLC30A2 SLC38A3 SLC4A3 SLC4A4 SLC51B SLC52A3 SLC5A12 SLC5A9 SLC6A15 SLC9A3 SMAD3 SMG6 SMIM24 SMPD3 SMPDL3B SMPX SNORC SNX20 SORBS2 SOX8 SP5 SPATA31E1 SPATA31G1 SPC24 SPEG SPOCK3 SPPL2B SPRED2 SPRR1A SPTBN4 SRC SSMEM1 ST14 ST18 ST3GAL6 ST8SIA3 ST8SIA4 STAB2 STAG3 STARD10 STARD13 STC1 STX11 STX1B SUGCT SULF2 SULT1C2 SYCE1 SYDE1 SYK SYNE1 SYNE3 SYNGAP1 SYT3 TAB1 TAF6L TAGLN TAL1 TANC2 TAPBPL TAS2R3 TBX1 TBX5 TCAP TCOF1 TCP11L2 TEC TECTB TENM1 TENM2 TENT5A TEX101 TEX28 TEX29 TFAP2C TFF1 THAP11 THBS1 THRAP3 THTPA TJP2 TJP3 TK1 TLCD3B TLE6 TM4SF5 TMEM100 TMEM108 TMEM121B TMEM25 TMEM72 TMT1A TNC TNFAIP2 TNFAIP6 TNFRSF11B TNFRSF25 TNFSF8 TNNT1 TOM1L2 TOP3B TP53AIP1 TPM1 TPM2 TPPP3 TPSAB1 TPSB2 TRADD TRAFD1 TRAK1 TRDMT1 TREH TRIM31 TRIM50 TRIM51 TRIOBP TRIQK TRPC7 TRPM6 TSPY1 TSR3 TSSK6 TTC9B TWF1 U2AF2 UCP2 UGT2B4 UNC13A UNC13D UPB1 UQCC5 VASN VAV3 VEPH1 VIPR2 VNN2 VPS35 VSX1 VTCN1 VWA1 WDR38 WIF1 WNT10B WNT4 WNT5A WNT6 WNT7A XKR6 XYLB ZAN ZBTB17 ZBTB46 ZCWPW1 ZNF185 ZNF214 ZNF316 ZNF471 ZNF491 ZNF503 ZNF688 ZNF76 ZNF835 ZSCAN18
